Paper: PMC8481824
Gene lists read by software from the paper's tables and supplementary files (Rummagene). Names were converted to human gene symbols, whatever the organism studied; row order is not kept.

Column: fonc-11-746763.nxml--Gene_symbol
Caption: hazard ratio, 95% confidence interval, and P value for selected genes are presented in **Table 2**  Genes included in the seven-gene prognostic signatureB3GALT5-AS1DNERCSN1S1KIF5ASIX3NOTUMCPS1
Genes (6): CPS1, NOTUM, KIF5A, DNER, CSN1S1, SIX3
